Gene lists read by software from the paper's tables and supplementary files (Rummagene). Names were converted to human gene symbols, whatever the organism studied; row order is not kept.

Genes (10): AKT1, ERBB2, FGFR1, FGFR2, FGFR3, MET, PIK3CA, PTEN, RET, STK11
Column: 41467_2025_59092_MOESM1_ESM.pdf-3-Biomarker

Paper: PMC12069721
